Source: Rummagene, which extracts columns of genes from supplementary tables. Genes are given as human symbols even where the study used another organism, and not in the table's order.

Genes (322): PDGFRA, SMARCA4, CUL3, FAT1, SMARCB1, KRAS, H3-3B, POT1, IDH2, CFH, STAG2, IDH1, KDM5C, ARID5B, BRCA1, ERG, CDKN2B, GNA11, TSHR, AXIN1, WT1, NRAS, NFKBIE, LIPF, ZFHX3, RHOB, SMC3, CALR, NOTCH4, SH2B3, TFR2, RHBDF2, ERBB2, KMT2A, RPL10, TCF7L2, ROBO2, RPL22, FTL, IGSF3, TNFAIP3, H3C2, PTPN11, SRSF2, EP300, HLA-A, SETBP1, RBM10, CDKN1B, MYOD1, PBRM1, XIRP2, FOSL2, NTRK3, MSH6, PIK3R3, TBX3, CDKN1A, HJV, MPL, NKX2-1, CTNNB1, MYD88, CRLF2, SLC10A1, MGA, JAK2, AXIN2, NF1, FUBP1, COL2A1, BRCA2, ATP7B, GATA1, GATA2, EPHA2, TRAF7, SRC, KEAP1, PDYN, UBR5, NQO1, PHOX2B, BIRC3, ATRX, RUNX1, GPS2, SMAD2, ARHGAP35, CTNNA1, AKT1, STAT3, CD79B, EIF1AX, CDK12, CDK4, GNA13, ATP1B1, IL6ST, VEGFA, MAP2K7, FLT4, PHF6, IL7R, KMT2B, SOX2, POU2AF1, PIK3CA, EGFR, TG, PCLO, CXCR4, NF2, SOX9, AMER1, PREX2, TSC2, ARID2, ACVR2A, RB1, CUX1, MAP2K2, HLA-B, TP53, RAC1, NT5C2, TENM1, CTCF, KLF5, FBXW7, IKZF1, BAP1, FBXO11, SPOP, ZFP36L1, KLF6, SERPINA1, EZH2, SMO, CDKN2A, KMT2D, CD58, ARID1A, XPO1, CACNA1D, FGFR1, DNM2, MAP2K4, FAT2, AR, APC, CDH1, PLEKHS1, IGF1R, PPP2R1A, SUFU, PPP6C, POLE, EML4, KIT, TEK, FGFR3, ERCC2, BCOR, MAP3K1, MSH2, HFE, DDR2, JAK1, SMAD4, RAD21, STK11, FLT3, FOXL2, SLC40A1, DNMT3A, RAC2, TBL1XR1, SFTPC, MTOR, STAT5B, ARID1B, ELF3, ATP2B3, ATR, RASA1, BRAF, PRDM1, NOTCH1, KMT2C, ESR1, CREBBP, TERT, NSD1, KCNJ5, DAXX, TNFRSF14, ERRFI1, CIB3, FOXP1, MYCN, CCND1, HLA-C, VCF1, IL6R, FOXQ1, CDC73, GNAQ, MYC, TMEM51, GATA3, VHL, ACVR1, PRKACA, TGFBR2, IKBKB, PTPRB, TET2, EPS15, CBFB, PTCH1, CDK6, MAX, RNF43, CCNE1, GAGE12J, H3-3A, PPM1D, H2BC5, GJA1, U2AF1, RET, SFTPB, TP63, ATM, HAMP, FGFR2, PCMTD1, HRAS, CBLB, ERBB3, CNOT3, ATP2A2, CSF1R, CD79A, KDM6A, CDKN2C, MLH1, JAK3, FOXA1, CEBPA, NFE2L2, FLT1, EEF1A1, SETD2, ACVR1B, B2M, CPA2, PRKAR1A, XBP1, GATA4, ALK, CIC, KDR, CSF3R, NOTCH2, TENT5C, ATP1A1, ETNK1, SF3B1, ALB, HGF, NCOR1, GNAS, PIK3R1, PTPN3, PAX5, CCNQ, ZNF750, IRF2, CASP8, TYRO3, SMTNL2, SFTPA1, PALB2, KLF4, SPEN, TSC1, HOXB3, MED12, GRIN2A, SOCS1, TMEM170A, FOXA2, DDX3X, CMTR2, RREB1, AJUBA, HNF1A, RIT1, ASXL1, IRF4, MET, MAP2K1, ABL1, LRP1B, DICER1, TGIF1, PTEN, RPL5, MEN1, CYLD, CBL, FTH1, QKI, ZRSR2, RHOA, CARD11, NPM1, RPS6KA3, NOTCH3, PLCG1
Column: 41588_2022_1280_MOESM4_ESM.xlsx-Sup_Table_1-Unnamed_2
Caption: Deep targeted sequencing studies have revealed numerous NOTCH**1**  Supplementary Table 1: List of genes in the targeted sequencing experiments performed in this study. Supplementary Table 2: Targeted sequencing of human esophageal epithelium microbiopsies; Complete mutation calling from Caveman and Pindel pipelines (part 1) and from Shearwater (part 2). Supplementary Table 3: dNdS analysis of the human microbiopsies sequencing. Supplementary Table 4: NOTCH1 mutations summary in human esophageal epithelium microbiopsies. Supplementary Table 5: Human samples metadata and analysis of NOTCH1; NICD1 areas in the human esophageal epithelium. Supplementary Table 6: Notch1 transcriptional and protein expression in Notch1 wild type, Notch1+/− and Notch1−/− tissue. Supplementary Table 7: Genetic lineage tracing of Notch1 mutant clones. Supplementary Table 8: EdU lineage tracing and cell density in expanding mutant clones. Supplementary Table 9: NOTCH1 negative areas quantification in ageing mice. Supplementary Table 10: Notch1 mutations and CNLOH analysis in NOTCH1 stained Notch1+/− microbiopsies. Supplementary Table 11: Mutation calling in microbiopsies from aged Notch1+/− esophageal epithelium. Supplementary Table 12: Differentially expressed genes (DEG) in Notch1 mutant mouse esophageal epithelium. Supplementary Table 13: Functional annotation of DEG in Notch1−/− versus Notch1+/+ and Notch1+/− versus Notch1+/+ esophageal epithelium. Supplementary Table 14: Differential expression analysis of canonical Notch targets in Notch1−/− mouse tissue. Supplementary Table 15: Gene set enrichment analysis in Notch1−/− versus Notch1+/+ esophageal epithelium. Supplementary Table 16: Single-cell transcriptomic analysis of Notch1−/− and Notch1+/+ mouse esophageal epithelium. Supplementary Table 17: Cell dynamics tracking in Notch1−/− and Notch1+/+ mouse esophageal epithelium. Supplementary Table 18: Morphological and cellular characterization of aged Notch1 mutant esophageal epithelium in mice. Supplementary Table 19: Mutation calling from targeted sequencing of DEN SOR treated esophageal epithelium. Supplementary Table 20: Mutation calling from targeted sequencing of esophageal tumors 28 weeks post-DEN and SOR treatment. Supplementary Table 21: dNdS analysis in normal mouse esophageal epithelium after DEN SOR treatment. Supplementary Table 22: dNdS analysis in mouse esophageal tumors. Supplementary Table 23: Immunohistological analysis of NOTCH1 expression and activity in mouse esophageal tumors. Supplementary Table 24: Effect of Notch1 loss and neutralization of function on tumorigenesis. Supplementary Table 25: Validation of the efficacy, specificity and tolerability of the anti-NRR1.1E3 treatment. Supplementary Table 26: Mutation calling from targeted sequencing of Notch1−/− esophageal tumors 28 weeks post-DEN and SOR treatment. Supplementary Table 27: Differentially expressed genes in Notch1 mutant esophageal tumors and adjacent normal tissue 28 weeks after DEN S [...]

Genes (71): RFNG, JAG1, CCND1, KMT2D, KDM6A, FAT1, NFE2L2, SMARCA4, LFNG, ADAM8, TET2, FBN1, DACH1, SOX9, PSENEN, CTNND1, NOTCH3, JAG2, NOTCH2, NCSTN, CARD11, DTX1, PIK3CA, FBXW7, ERBB2, SOX2, RIPK4, IGFBP3, MTOR, EP300, ARID2, MAML1, NRAS, SMAD4, FGFR1, DAB1, TGFBR2, ATP2A2, RUNX1, CREBBP, COL12A1, CDKN2A, POFUT1, HRAS, ADAM10, KRAS, BDNF, AJUBA, ARID1A, ADAM17, RBPJ, EGFR, MIB1, NOTCH1, FAT2, POGLUT1, BMP2, AKT3, DPYD, KEAP1, GLI2, CHUK, PTEN, CUL3, TP53, PSEN1, DLL1, FBXO21, ARID5B, ZNF750, FAT4
Column: 41588_2022_1280_MOESM4_ESM.xlsx-Sup_Table_1-Unnamed_3

Genes (12): FRZB, SNAPC4, PROSER2, LYPD6, KIAA1217, FAM163B, LRP1B, DHTKD1, GALNT13, CAMK1D, SLC30A4, LRP2
Column: 41588_2022_1280_MOESM4_ESM.xlsx-Sup_Table_1-Unnamed_6

Genes (231): BRCA2, KDM6A, CYLD, TBL1XR1, AKT1, SLC10A1, ALK, KDR, PDGFRA, MYOD1, SERPINA1, EPS15, NSD1, KMT2D, DDR2, NCOR1, FTH1, CTCF, XPO1, PTEN, FGFR3, EGFR, BRCA1, SF3B1, APC, TYRO3, FUBP1, ATRX, CXCR4, RUNX1, PTPN11, KMT2C, SETBP1, MAP2K4, FOSL2, PALB2, ACVR1, MSH2, EEF1AKMT3, ATP2B3, PIK3R3, EML4, BRAF, SRC, KMT2A, PPM1D, PHF6, SRRD, H3-3A, CUX1, COL2A1, PIK3CA, FAT2, CPA2, KCNB2, CDKN2B, ARID2, FBXW7, COG1, CUL3, IKBKB, PREX2, B2M, LRP1B, POU2AF1, RPL5, ALB, ROBO2, CNOT3, ATP1A1, MYC, STAG2, AJUBA, RREB1, RPS6KA3, DICER1, EZH2, PAX5, ETNK1, ERBB3, NPM1, ABL1, DDX3X, FBXO11, PCMTD1, KDM5C, SMAD2, JAK2, PIK3R1, GYS1, NFE2L2, KLF5, TTC28, PDYN, TGIF1, KMT2B, JAK3, ASXL1, ERRFI1, RET, MAP3K1, ARHGAP35, TERT, ATP2A2, ERBB2, HLA-C, MYCN, LIPF, PRKAR1A, CCNE1, STAT5B, PTCH1, CBFB, ATR, PPP6C, FOXP1, GNAQ, ARID1B, FGFR1, CASP8, SPEN, STK11, FLT4, TNFAIP3, EPHA2, NOTCH2, BCOR, CDK4, CDH1, WT1, SMAD4, NF1, AXIN1, JAK1, RAC1, HLA-B, GRIN2A, MET, SMO, SMC3, PKD1L1, ACVR2A, QKI, STAT3, RAD21, NOTCH3, CD58, CALR, TENM1, MAP4K2, TGFBR2, TP53, EEF1A1, ACVR1B, FOXA2, ZAR1L, FLT1, IGSF3, CREBBP, ARID5B, ZFHX3, CTNNB1, FLT3, NFKBIE, MAP2K2, TCF7L2, CFH, FGFR2, SMARCA4, GNAS, TSC1, TSHR, NOTCH1, ARID1A, TMEM170A, LRRC8E, MSH6, MYD88, SNX30, NEURL4, H3-3B, MEN1, CBL, EP300, NQO1, IDH1, MGA, CDKN1A, ATM, HGF, POT1, RASA1, PTPRB, TP63, TET2, CACNA1D, SETD2, TMEM51, FAT1, MLH1, UBR5, CTNNA1, PBRM1, IRF4, BEST1, CDK6, NT5C2, TENT5C, IL6ST, RNF43, RHOA, CARD11, ATP7B, NOTCH4, TEK, ITSN1, TG, MTOR, SMTNL2, RIT1, PCLO, XBP1, MAP2K1, IRF2, NTRK3, XIRP2, SPOP, RB1, ERG, IL7R, PTPN3
Column: 41588_2022_1280_MOESM4_ESM.xlsx-Sup_Table_2-Unnamed_7

Genes (321): HOXB3, CTCF, SMC3, ALB, VEGFA, PDYN, CBFB, TMEM51, MPL, CALR, PALB2, SOX2, RIT1, VHL, CNOT3, TP53, MEN1, SMARCA4, SMO, GNAS, ERG, MAP3K1, SETBP1, FGFR3, EIF1AX, POT1, CDC73, PLEKHS1, CBLB, EZH2, TG, CIB3, CEBPA, RNF43, LIPF, CUX1, SF3B1, CDK12, CD79A, IRF4, HNF1A, APC, CRLF2, IGSF3, SFTPA1, MTOR, MAP2K1, NFE2L2, RHOB, SUFU, CXCR4, SMAD2, FOXQ1, MYOD1, AKT1, TERT, MSH2, CASP8, TET2, QKI, TBL1XR1, EEF1A1, ARID2, CARD11, H3-3B, FLT1, ATP1B1, FBXW7, KRAS, PAX5, PIK3R1, PCMTD1, FGFR2, ETNK1, ERBB2, CPA2, RREB1, MED12, PPP2R1A, DICER1, RB1, KCNJ5, VCF1, GATA4, AMER1, XBP1, BAP1, NKX2-1, NCOR1, AXIN1, CMTR2, ESR1, AXIN2, TGIF1, CD58, KMT2C, SMARCB1, PPM1D, CD79B, ERRFI1, TGFBR2, MAX, STK11, PHOX2B, CREBBP, CFH, MAP2K2, ACVR2A, FLT4, CDKN2B, MAP2K4, CDKN1A, NF2, SLC40A1, KEAP1, TFR2, BRCA1, MYD88, ZFP36L1, NOTCH3, ATP7B, ZFHX3, SETD2, POU2AF1, STAT3, AJUBA, SOX9, ATP2A2, DDR2, DAXX, BRAF, HJV, ASXL1, TENM1, PTPRB, RBM10, CCNE1, CBL, IKBKB, SH2B3, STAG2, H3-3A, RAC1, MET, CDKN1B, GPS2, COL2A1, ATP1A1, GATA1, KIT, IDH1, FOSL2, TMEM170A, DNMT3A, ABL1, IRF2, NOTCH2, CYLD, HLA-A, FTL, SFTPC, TRAF7, TBX3, XIRP2, XPO1, B2M, SRSF2, DNM2, NSD1, KDR, HAMP, ATRX, TP63, CCNQ, SERPINA1, ARID5B, CTNNB1, H3C2, RAD21, RUNX1, EPHA2, CDKN2C, HFE, CSF3R, NT5C2, GATA2, KMT2B, H2BC5, MGA, RPL5, KLF6, ATR, PRKACA, ARID1B, GRIN2A, ROBO2, RASA1, IL6ST, SMAD4, FAT1, PRDM1, TYRO3, ALK, GNA11, LRP1B, MAP2K7, PBRM1, PTPN3, HLA-C, HGF, TEK, MSH6, WT1, CIC, IKZF1, ACVR1, BRCA2, DDX3X, ARHGAP35, NFKBIE, CDH1, PDGFRA, ELF3, TSC2, CCND1, U2AF1, PTEN, CUL3, GAGE12J, EML4, NQO1, RHBDF2, FOXA2, GNA13, PRKAR1A, RAC2, FOXP1, TSHR, NPM1, TNFRSF14, ERCC2, STAT5B, SLC10A1, UBR5, MYC, EPS15, POLE, PCLO, ARID1A, TCF7L2, KMT2D, SPEN, CSF1R, IL6R, NF1, FLT3, PIK3CA, SFTPB, PIK3R3, RPS6KA3, FAT2, CDK4, PLCG1, PPP6C, IL7R, NOTCH4, TNFAIP3, AR, BCOR, SPOP, KLF5, JAK3, MLH1, ERBB3, CDK6, FUBP1, FGFR1, CACNA1D, RPL22, KLF4, JAK2, JAK1, IGF1R, HRAS, TSC1, NRAS, SOCS1, FTH1, FOXL2, BIRC3, GJA1, EP300, GATA3, RET, ATM, KDM5C, GNAQ, ACVR1B, PREX2, MYCN, IDH2, ZNF750, RHOA, TENT5C, KMT2A, PHF6, NOTCH1, KDM6A, FOXA1, EGFR, ZRSR2, PTCH1, HLA-B, FBXO11, PTPN11, CTNNA1, ATP2B3, RPL10, SRC, SMTNL2, NTRK3
Column: 41588_2022_1280_MOESM4_ESM.xlsx-Sup_Table_3-Unnamed_1

Genes (264): KIN, ING4, CDK1, MCRS1, CDT1, ETAA1, ATRX, LRWD1, JADE3, CHTF18, ZNF830, RBMS1, BCAR3, DUT, HELB, MUS81, TICRR, EREG, ACVRL1, SDE2, DONSON, GINS3, TOP1, RUVBL2, E2F7, ORC2, GEN1, NFRKB, SENP2, BOD1L1, CDK2AP1, STOML2, PDS5A, POLI, GRWD1, NPM2, TOPBP1, CINP, ESCO1, PCLAF, CTC1, CHTF8, MEAF6, ANKRD17, PCNA, RNASEH1, ATAD5, DNAJA3, LIG3, TSPYL2, REPIN1, PPP2R1A, BAZ1A, LIG4, MCM3, ACTL6A, POLK, MCM2, PIF1, RRM1, RFC5, CDK2, ACTR8, IGHMBP2, TERF1, LPIN1, CIZ1, GINS2, RUVBL1, INO80C, NASP, PURA, RBBP7, E2F8, EXD2, MCM9, MAS1, RECQL5, TEFM, RMI1, EME2, POLQ, NT5M, GLI2, FBH1, SMARCAL1, CDC42, DDX21, OBI1, LIG1, WRN, DACH1, POLE4, BLM, PPP2CA, EGFR, PRIM1, ORC4, ATR, RPA2, JADE2, ZRANB3, SMARCA5, SRPK2, NFIB, MCM6, BRPF3, CCNE1, FAF1, MCM7, RTF2, CDC6, KCTD13, TTF1, GINS4, POLE3, CCDC88A, TONSL, SSRP1, USP37, POLD4, RFC4, CHEK1, RFC2, TFPT, UCHL5, ESCO2, POLA1, DHX9, GMNN, TWNK, SET, ING5, INO80B, SUPT16H, ORC3, EHMT2, SMC3, THOC1, TIMELESS, POLD1, SIN3A, REV3L, RPA3, TIPIN, REV1, DDX23, CORT, RFWD3, SSBP1, WIZ, ORC1, NUCKS1, ENDOG, DTD1, POLE, GLI1, NBN, ZPR1, ORC6, RFC1, RECQL, TNFAIP1, RMI2, CDC7, SLX4, EGF, SAMHD1, RECQL4, SIRT7, PTMS, POLN, JADE1, S100A11, FAM111A, ALYREF, RBBP6, POLG, RFC3, MCM4, STN1, TERF2, NFIA, BRCA2, CDAN1, UPF1, E4F1, PRIM2, RRM2, CDC34, DNA2, WDHD1, POLG2, DNAJC2, ATF1, ZBTB38, MMS22L, RAD51, ZMPSTE24, MCMBP, WDR18, RAD17, CHAF1A, ID3, ZGRF1, CHRAC1, NFIC, OOEP, MCM8, INO80D, RPA1, POLB, MCM5, ORC5, RNASEH2A, CDC45, POLH, POLD2, FEN1, TP53, INO80E, GINS1, YY1, BCL6, INO80, FYRD1, CDK9, CCNA2, MGME1, WAPL, FBXO5, FANCM, KAT7, POLE2, HMGA1, RPAIN, DSCC1, PNKP, RBBP4, POLL, RTEL1, NAP1L1, DDX11, RRM2B, METTL4, ZNF365, SETMAR, CCNE2, POLA2, NFIX, TOP1MT, MRE11, TRAIP, EME1, WRNIP1, MCM10, DTL, DBF4, ACTR5, GTPBP4, PRIMPOL, NOC3L, CHAF1B, POLD3
Column: 41588_2022_1280_MOESM4_ESM.xlsx-Sup_Table_15-Unnamed_2

Genes (256): E2F7, RAD51, MCM6, OBI1, ID3, POLK, EREG, POLE2, ACTR8, MCM9, RBBP6, INO80, CDK9, RRM1, RPAIN, DHX9, ZNF830, JADE2, PRIMPOL, MCM7, CTC1, SDE2, THOC1, ZBTB38, JADE3, DSCC1, YY1, MUS81, TONSL, GEN1, GLI1, ANKRD17, SMARCAL1, ETAA1, RMI1, POLD2, SLX4, DNAJC2, CHAF1A, NUCKS1, WRNIP1, SETMAR, NFRKB, DBF4, BRCA2, EGF, SENP2, TFPT, DUT, ZGRF1, ING4, ALYREF, DNA2, SRPK2, SMC3, WAPL, POLD4, PIF1, POLD1, GINS1, CCDC88A, SSBP1, MCMBP, MCRS1, TRAIP, PDS5A, ORC5, GLI2, RECQL5, TEFM, NBN, GTPBP4, RTEL1, E2F8, WRN, ORC4, POLA2, MCM5, RPA2, EME2, CCNE1, PTMS, ORC3, UCHL5, ZMPSTE24, TNFAIP1, CDC45, NT5M, CCNE2, GINS3, EHMT2, DDX23, EME1, CDK2AP1, RPA1, METTL4, GINS2, NFIB, REV3L, TSPYL2, DACH1, RUVBL1, BAZ1A, BLM, ING5, BCAR3, MCM2, CINP, POLD3, TTF1, ACVRL1, GMNN, BOD1L1, GINS4, LIG1, PNKP, ESCO1, RBBP4, LPIN1, E4F1, PCNA, RECQL, TOP1MT, BRPF3, UPF1, CDC42, MRE11, KIN, INO80D, CDC6, TP53, CHAF1B, POLH, HELB, CIZ1, RAD17, POLB, CDT1, ACTL6A, SIN3A, ZRANB3, MEAF6, RFC1, MCM3, DNAJA3, TIMELESS, RNASEH2A, POLQ, CHRAC1, LIG3, WDHD1, CDC34, CDAN1, SMARCA5, S100A11, NFIA, LIG4, RUVBL2, TICRR, ATF1, TOPBP1, SET, STN1, USP37, DONSON, RRM2, TOP1, WDR18, MCM10, GRWD1, FAF1, STOML2, PCLAF, CDK2, CDC7, CHTF8, SUPT16H, RNASEH1, INO80C, MCM8, FAM111A, TERF2, POLE, RMI2, PURA, TERF1, RFC2, RBMS1, ATR, PPP2R1A, JADE1, RECQL4, ESCO2, CCNA2, POLG, NAP1L1, TWNK, DDX21, SAMHD1, CHTF18, KAT7, RFC5, NFIX, TIPIN, POLG2, FANCM, RFC4, INO80E, FBH1, PRIM1, NASP, ATRX, ORC2, POLL, DTL, REPIN1, MMS22L, DTD1, POLE4, RTF2, RFWD3, HMGA1, SIRT7, FYRD1, REV1, RPA3, RBBP7, ATAD5, RRM2B, SSRP1, ZPR1, POLA1, PRIM2, ENDOG, CDK1, DDX11, MGME1, BCL6, POLI, EGFR, CHEK1, RFC3, IGHMBP2, LRWD1, ACTR5, MCM4, KCTD13, FBXO5, NOC3L, PPP2CA, INO80B, EXD2, NFIC, POLE3, WIZ, ORC6
Column: 41588_2022_1280_MOESM4_ESM.xlsx-Sup_Table_29-Unnamed_2

Paper: PMC9925379
